Paper: PMC4438005
Gene lists read by software from the paper's tables and supplementary files (Rummagene). Names were converted to human gene symbols, whatever the organism studied; row order is not kept.

Column: ppat.1004894.s005.xlsx-notSignificant-Unnamed_0
Caption: aspects that differentiate malaria-associated atMBCs from other exhausted and nonclassical memory B cell subsets (**S2 Table**)  Genes identified in other contexts as being differentially expressed in nonclassical memory B cell subsets.(XLSX)  Click here for additional data file
Genes (51): CD59, SDC1, CCR9, CD1C, CD86, CARD9, CD82, SLAMF7, FCRL4, IL6, MS4A1, GAS7, NFATC2, SIGLEC10, FCRL1, IL10RA, IL7, CR1, CCR5, CASP9, LILRB4, FASLG, CCNB2, TNFRSF1A, TLR10, FCER2, CD1D, TNFSF13, ITGAM, CXCR4, CASP1, FAS, TNFSF11, CD58, IL4R, HOXB7, TNFRSF13B, PBX3, CD55, AICDA, IL2RA, CCR1, LILRB3, MKI67, SOX5, LTA, CD38, CCR2, CXCR6, TNFSF4, LAIR1

Column: ppat.1004894.s004.xlsx-Higher_expression_in_atMBCs-NAME
Caption: a 1.5-fold change threshold, we identified 2226 differentially expressed probes representing 1479 unique genes (**S1 Table**)  Genes differentially expressed between classical and atypical memory B cells.(XLSX)  Click here for additional data file
Genes (733): HCST, RBPMS2, HSPE1, OPA3, ARHGAP42, NDST1, AAK1, ARFGAP3, GNAZ, FBXW4, FZD3, BAG4, PAQR3, INTS6L, HCK, SUMF1, USP6, CLEC2D, CCDC93, CCNH, BOLA2B, PRMT9, MT1B, EHBP1L1, P2RX1, NCSTN, DNAJC1, FOXO1, ZBTB4, PM20D2, MPRIP, DBNL, RCBTB2, ERRFI1, KLF3, NFIL3, EIF4A3, KMT5C, COPA, USP48, PHF19, CYP51A1, IL10, ADAP2, HSPB1, PIGA, EIF4E2, TENT5C, RNF122, ZNF395, KLHL2, AKT2, ICAM1, AGTPBP1, FYN, GRAP, NPHP4, CLN8, FOSL2, TAGLN, RUNX1, NDUFAF7, NBEAL1, MAP4K3, PTPN22, ANKRD37, AMPD3, CD72, VAMP3, KMO, TSPAN31, SLAMF1, JOSD1, CHRAC1, SNX30, CDK5R1, SMCO4, PPP2R5B, LPCAT1, SIRAL2, SLAMF7, BTN2A2, SIAH2, PRKX, PGRMC2, MT1E, SH3TC1, HLA-DQA2, LOC100652777, TESC, FOXP4, PACSIN2, SMC6, BCL2A1, ANK3, ZMIZ1, ABAT, LGALS1, TRIB1, PTPN2, CEP43, PER2, ANKHD1, JUNB, ZFAND5, TUT7, PDE2A, DHTKD1, STK17B, ABTB2, BMP6, SLC37A2, EOLA2, GBP5, SYT11, ALG13, CD19, FRMPD3, MAP1LC3B, ABI3, RTN4R, HLA-DRB3, CDKN1C, H2BC18, SLC29A1, CDC27, ZSWIM8, DUSP8, XPO5, BEND4, FAM43A, HSPA4, FGR, KCNMA1, PEBP4, PGAM2, PURB, AHCTF1, HOXB2, SLC17A9, DMXL1, SORL1, CAMK2D, GINS3, RBKS, NOD2, IBA57, NAP1L5, PPP1R3G, DNMBP, DUSP2, ATP6V1C1, ZNF469, BLOC1S6, TFEC, SYT1, ADRB2, HSPD1, CBLB, EPOR, NRROS, FCRL3, LRRC32, PTGER4, VAMP2, METRNL, PLK2, GPSM1, GTSF1L, GMFB, LAPTM4B, GPCPD1, SLA, WARS1, MAGT1, HAAO, ZNF703, CKAP2, UPB1, CAB39L, EMD, SREBF2, WNT10B, SLC38A1, PIF1, CHD3, ZBTB43, APP, CD68, IFT54, CNTNAP3, IL2RB, SLC5A6, MYRF, BCL6, MASTL, NETO2, NEB, NACC2, SENP2, HNRNPA3, SLCO4A1, HOOK3, HSPA6, NRARP, SUSD5, SERPINB1, OS9, MYOM2, BCAR3, UBALD2, MT1F, RNF149, LAPTM4A, SGTB, DTX1, MID1, TNRC6C, FOXD1, C11orf24, POLM, EPOP, CMIP, FUCA2, GMNN, SUSD1, ABR, FTH1, FEM1C, SAT1, TOX2, GABPB1, MPC1, HMOX1, ZNF771, PTPRO, USB1, PLIN2, SLC7A7, CCSAP, NPEPL1, RAB3A, TLR1, FCGR2C, RBM38, DRAM1, SIPA1L1, TAB3, SNX29, ITGAX, ASPH, BCL11B, WIPF1, IL2RG, TBX21, NR4A2, CCDC144A, ITGAV, QPCT, TLCD3A, PHACTR2, SLC9A9, PPP1CB, FCGR2A, ZBTB21, SMOC2, ATF3, ZNF10, ARL4A, POLR1C, CREM, SIGLEC6, LAPTM5, ZEB2, MXRA7, SRGN, MMP9, TCL1A, ITM2B, POLB, FOS, CD22, SPON2, C9orf72, FOXO3, MT2A, SLC25A34, ZNF184, DLL1, MOB4, TTC28, PFKFB3, ADIPOR2, AUTS2, SIK1, RPS6KA3, ZNF571, PHACTR1, CERS6, SNTB1, BCR, UBE2H, GZF1, MTSS1, SLC25A19, ZBTB24, PRKCE, SDCBP, MAP3K8, WASF3, ZFP36, OTULIN, NRCAM, IKZF2, FCRLA, TMEM170A, HES6, UBE2B, IFNLR1, QSOX2, ADRB1, PTPRE, PBX4, CRIP3, PRNP, RAB11FIP1, NUMBL, FGFR1, UBE2E2, DYNLT1, NANS, TBC1D9B, TRPS1, IRF2BP2, GALNT10, ZAP70, MATN1, SAR1A, ITPRIPL1, HES4, POLH, WWC3, CNOT6L, TSEN54, CCR6, LRIG1, CYRIA, SBK1, DDX27, CLEC4A, TTPAL, CH25H, PLCG2, BMP8A, CDS2, LMNB2, HEXB, CEP170, PPFIBP2, ID4, LRRK1, TMEM71, C6orf89, ARL4C, MYO5C, NOTCH4, LARGE1, KIF1B, LILRB2, AHI1, GAREM2, WASF1, SEC61B, AREG, FTHL17, H4C1, DGKD, CENPN, PDE4A, MAP2, NUDT8, PSAP, PLEKHB2, RFX5, ZNF318, BAIAP2L1, SERTAD1, BST2, JAK2, PLEKHA2, SDE2, FHL1, MX2, CPEB4, CD79A, TET2, ITGB2, MOB1B, TRAK1, IRS1, GPD2, PHF2, RPN2, NTNG2, ENC1, RNF141, DUSP5, RYR1, COPZ2, SPNS2, TIGD3, PDGFA, NET1, WNT10A, GNAS, PUS10, RFTN1, ZNF683, SPAG5, TOX, CARD6, PRXL2A, JAZF1, TMEM63C, AGO2, CNFN, DNMT3A, ARMCX3, GBP2, CBR1, SLC47A1, INPP5F, GABARAPL1, ARID5A, SLC25A29, PDCD1, EDN1, SGK1, LMTK1, SERPINH1, ZBTB32, SLC32A1, ABL1, LSMEM1, NSF, EHMT1, ICA1L, GALNT3, LGALS8, MT1H, ACTR2, STX7, AKT3, EPB41L4A, PLEKHG2, CCDC88A, CHST2, IL21R, VASN, FBXO32, SAMD8, CD164, PTK2, TUBB6, LDLRAD2, TSPAN32, KLHL29, RANBP2, IDI1, CARD11, RNF130, FCRL5, FBLN2, MMP23B, SLC11A1, BSG, PTPN7, CORO1C, H2BC15, GLA, RDH10, SERTAD3, MXI1, PHF20L1, FOSB, RPS6KA5, APLP2, PPP1R3B, ATAD3A, TPPP, ADARB1, MSI2, GPR18, ATXN1, BTG3, CLEC2B, GATD3, SYAP1, DAPP1, RNF144B, SSH2, EIF4E, JUND, CTR9, SESN1, RPS6KA2, GNGT2, SACS, ABHD6, PLK3, ZNF831, SLCO4C1, IQGAP2, SH2D2A, TSPAN3, BLVRB, IL6ST, RIN3, JMY, SETBP1, MDM4, HIVEP3, PABPC4, TTC3, MAF, TXNDC5, CLCN4, AGO4, IRAG2, TPM4, PRKCH, GEN1, UPF2, LRRC73, CA11, FOXF1, ATAD3B, GFOD1, H1-2, BORCS5, TUBB2A, SNN, TUBB2B, GPR146, SBNO2, KBTBD11, SRA1, MS4A7, FRMD8, PLCL1, IQSEC1, MOXD1, ARHGEF5, GNA13, VNN2, ESYT2, LITAF, INSR, KLHDC7B, LLGL2, PTPRS, LIMK1, PCDHGA8, MACROD2, ALG2, JARID2, GSTP1, AMZ2, CIB1, ARMCX2, DZANK1, TIMP1, BANP, PARP15, ST3GAL1, EPB41L2, FUBP1, TERF1, ABCA5, NOP58, EHD4, GALC, H1-3, PAK6, FRYL, CD200, CD63, GSTM3, JDP2, HEG1, CDK2AP2, CHUK, GLIPR1, NUP98, NMT2, BCL9L, GPR137B, LY9, GLUD1, LRRC3, ALOX5AP, NIN, USP37, SCAF11, DENND3, SRGAP2B, LILRB1, SERINC3, LIPA, CHKA, CDKN3, RGS13, CMTM3, KLF9, IRS2, ATP1B3, CEMIP2, RAPGEF6, HELZ2, ABHD4, INSIG1, LOC400499, AKNA, ABHD17B, ADAP1, ACTR10, FMNL3, MT1X, AIF1, C1orf21, NAMPT, OGDH, CRY2, DUSP4, RASGEF1B, NSMCE3, FCGR2B, IVD, CLIP1, ZNF570, CDC42, CRYM, RGS1, BPTF, WHRN, RADX, DUSP1, WSB2, ASCL2, FBRSL1, PPP2R5C, ASAH1, CD84, TNFRSF1B, NDRG4, AGAP3, ARL4D, PCDH9, ARHGEF10, RGS2, ALPK1, ARF4, ZDHHC8, ZCCHC2, ZFP30, XYLT1, SIL1, ADAM15, CTH, KIF13B, NUP58, SNX24, MYLIP, PRDM1, KPNA2, HEATR1, CTBP2, SERPINB8, CTSZ, GRN, ACOT9, ZNF37A, SYNJ2, POLR3E, SLC49A4, PLEKHO1, PIGX, PTP4A1, TGOLN2, MORC4, EEA1, SOX4, INPP5A, MAVS, SARAF, DNAJC3, SRGAP2, IMPA2, C17orf107, RNF11, PCNX4, RASSF5, ADCY9, CHRNE, RHOB, USP36, FGD4, DST, CPQ, WNT1, TXNDC15, CST7, FAM3C, NR4A1, SKAP1, SYK, MT1A, AIRE, NUP133, ZNF331, TENT5A, NKG7, CHST15, ANKRD11, NR4A3, PGAP1, ZBTB17, LRRK2, ZBTB47, TRIM39, SOCS3, TK2, PIGB

Column: ppat.1004894.s004.xlsx-Lower_expression_in_atMBCs-NAME
Genes (477): STIM2, YARS2, BRPF1, PRKCB, DBP, CTSH, MAD2L1, CHMP7, ZNF598, INF2, PDCD10, MAP9, AIM2, XPC, RPSA, PLAAT3, C12orf75, MTMR14, NT5DC1, NFKBIA, MED16, CXCR5, VSIG1, TMEM38A, MYO1E, NFKBIE, SLC7A1, CMTR2, PFKP, MRPS5, SP140, KLF10, CHCHD4, PITPNM2, FA2H, TP53INP1, CMTM7, STAG3, KISS1R, C16orf86, PUS7, KLHL6, TKT, DALRD3, CAPG, NLE1, IMPDH1, P2RY8, PTPRK, SUV39H2, HIP1, USP45, MED22, MGAT4A, POU2AF1, PSEN2, TOMM34, CDCA7, TMEM123, BASP1, CFAP298, COL4A3, RXYLT1, USP53, CLP1, ACYP1, ZNF581, MGAT5, MFNG, YAF2, USP46, RTN4IP1, LYPLAL1, MAP2K3, ABLIM1, CR2, TNFAIP8, TTC39C, ARHGEF18, BTNL9, CAPN12, MCUR1, NME1, LTB, MARCKS, ACAP1, SIRT5, PTCH1, ANTXR2, FAAH2, S100A4, ZFP36L2, CD44, SLC33A2, RGS14, PVRIG, RPP38, VCL, SHMT2, FKBP11, TRAF5, TMEM87B, CNTNAP2, SELL, EEIG1, DPH5, STMN3, SCAI, PRORP, BCS1L, AGMAT, UBE2I, SLC18B1, RPS3A, CNR2, CD27, HIVEP2, THEM6, FAM107B, TRAF3IP2, TXNDC9, COLGALT1, EBPL, EYA2, CIPC, GPER1, POLRMT, NT5C, TRADD, HIPK2, APOL3, CCDC167, PARP12, DOCK9, SMARCC1, SQOR, NFE2L1, PAPSS1, NEK6, APEX1, CASK, PDCD2L, TRIP6, MCM2, ITPR1, EFCAB7, BYSL, SCRN3, CD40, NOP53, METTL8, ADD2, LCK, EGR1, ASTE1, LY86, AHNAK, GSTK1, PPA1, PCBP1, DPH2, FRY, UAP1L1, PRMT5, LRRC8B, STYXL1, CRYBB2, CXCR3, LOC728392, GCSH, ZSCAN16, CD79B, PODXL, MZT2A, SH3YL1, EYA3, AK8, PHAX, SH2B2, RPS10, SINHCAF, RALGPS1, KDM7A, ZNF821, GRK6, PRDM4, KIAA0319, CCR7, RGL4, DRAM2, ACAT1, AKAP19, RCAN3, MRPL18, CHCHD10, GALNT14, SLC6A6, MAP2K6, CLPX, RGS10, TEX264, IGBP1, MRPL15, ACSF2, BNIP3, PITPNC1, RFK, STN1, CRYZ, SPOCK2, TGFBI, NFXL1, ASNSD1, TLE4, MSH2, ACCS, CD70, SAYSD1, NUDT2, ZNF280D, SMARCB1, SFXN4, KLF11, TNFRSF10A, TMEM238, HSPA8, TBC1D1, ALOX5, MYO1D, TRIB3, CACYBP, LST1, STEAP1B, RAB3IP, RAB26, JCHAIN, SH2D3A, KAT2A, MARCKSL1, IDH2, NREP, TNK1, CALHM6, BEX2, LMO2, METTL18, COL4A4, LARGE2, KCNA3, SNX29, TRIM22, TBXAS1, ACADM, EIF1AD, NIBAN3, TXNIP, LGALS3, C1QBP, COG8, F8A2, TRAP1, DUSP14, RACK1, RUBCNL, PAWR, DENND2D, GPX1, NLRP1, SP140L, C6orf136, EFEMP2, HOMER3, IRF1, CBLN3, LYPLA1, S1PR1, C1orf162, TMEM191B, LIPT2, NECAP2, AMER1, NKIRAS1, TSC22D4, KCNH8, TOR3A, DERL3, NT5DC3, ATF5, TRIM47, NCF1, MMP11, ANXA6, TAGAP, PPP4R1, GUCD1, ZFP36L1, PIM3, NUSAP1, AHR, PHF23, PPP1R3E, ANKRD28, TCF7, DENND10, HHAT, MYC, ANKRD42, CACNA1E, CENPV, IPO4, MAPK11, MLXIP, PTAFR, DCTPP1, HEBP2, SERHL2, DYNLL1, IMMP1L, TNFRSF25, MBD4, ZDHHC23, COL18A1, C12orf42, SLC25A6, MTHFS, CLYBL, SLC35F2, MGAT1, NDUFB5, SMYD3, PLP2, FXN, FBXL16, RP9, GRAMD1C, BAIAP3, CHI3L2, TCP11L2, FOLR2, MZB1, SLC15A4, TP53RK, CKAP4, RPL5, ANKZF1, PERP, FASTKD3, PLEKHG7, GLRX, NCK2, C10orf95, ACTL10, ZNF823, PHB2, LHFPL2, ADA, AP1S3, TRIM7, JUP, CFAP45, TANGO2, GSTA4, ZNF165, CHAF1B, TKFC, IL13RA1, NSUN5, MRNIP, ARHGEF19, PLD6, PSMG3, PIK3C2B, ZNF212, LTA4H, TBC1D10C, OCIAD2, COQ8A, LPIN1, IFFO2, EPHA4, FAM185A, SNAP47, MAML1, MPZL3, LAX1, IL27RA, TTC32, SND1, CFP, HACD4, NUP62, SMAGP, RIPOR2, PARP8, SDK2, RSL1D1, SNX22, NPM3, PDE4D, SNX10, RNGTT, NDE1, MCRIP2, LAMC1, IL23A, EAF2, TGDS, SHISAL2A, VPREB3, SIT1, UTS2B, SAC3D1, PXN, PLEKHB1, NME6, LYL1, ATP1B1, ELOA, TMCC3, ACYP2, SLC37A4, MRPL34, TRAF2, CYBB, TNFSF10, PRIM1, KRTCAP3, TMEM131L, PCNX2, SKP2, SLC16A14, LMCD1, ITGB1BP2, TIMCC, CD96, ANG, F12, PALM2AKAP2, MEX3C, CARD19, TSPAN13, NT5E, CD24, TRIM59, MRTO4, CYFIP1, ZEB1, LIPE, FAM86B2, CDC25B, LRRC8D, GCA, HMOX2, PARD6B, TCEAL4, PPARGC1B, AMPD2, CCND2, MAP4K2, ATP6V1E2, MGLL, CNNM2, CBR3, NOB1, PRDM8, RRS1, SP110, TAGLN2, TUBB, SPECC1, TAPBP, FGD6, NDUFAF4, ESD, CORO2A, RAB33A, KLHL14
